Paper: PMC8070296
Source: Rummagene, which extracts columns of genes from supplementary tables. Genes are given as human symbols even where the study used another organism, and not in the table's order.

Column: 12885_2021_Article_8229.nxml--Gene
Caption: heatmap (Fig. 3b). Univariate Cox analysis for each of the 36 genes showed that **1**  The 10 significant genes of univariate Cox analysis and their KM survival analysis results. (HR: Hazard Ratio; CI: Confidence Interval)PRRG3SLC13A5NCAM1SPON1B3GALT2PGRNTRK3PRNDBMXC16orf89
Genes (10): PGR, B3GALT2, SPON1, PRRG3, C16orf89, SLC13A5, NTRK3, BMX, PRND, NCAM1
